Source: Rummagene, which extracts columns of genes from supplementary tables. Genes are given as human symbols even where the study used another organism, and not in the table's order.

Genes (230): WDR48, ADAMDEC1, OR10AG1, TRIM8, SMAD9, SLC3A1, ZPBP2, TLK1, LRP4, MGP, H2AP, TICAM1, UBE2W, POMT2, RAB12, ZNF365, SLCO1A2, SYT15, TXNIP, XPO4, LRPPRC, RABAC1, ZNF30, ZNF253, RGS21, GPR174, APIP, AASS, AMPD1, TSPAN13, ARMCX5, SEH1L, PSMA5, OR2G2, TNFRSF8, USP53, RET, RSAD1, POLR2G, CERS3, NOS1AP, CCDC8, ZMYND15, VWA7, UBAP2, EGR3, PF4, PPIL2, TTC39B, SCP2, SPIB, ACBD7, RIC8A, TAS1R1, YWHAQ, TMPO, ZNF543, WNT7B, TMUB1, DAAM2, STAT2, SORCS1, CCPG1, TMEM47, LMNB1, ZBTB18, UNC119, ZBTB34, UBE2G1, TBC1D19, SLC4A11, EMC6, TAL1, AARS1, TRO, SYT10, PXDN, TPRN, RNF170, ZCWPW2, GPC6, TSSK6, FAM20B, UPF2, ABHD10, TMEM80, KLHDC2, CLEC2D, ZNF256, PPP1R13B, MAPKAPK5, SMOC2, PPP1R12C, MRPL23, ZNF652, ELOVL2, GSTK1, NLN, AOC2, CTAGE6, SMCHD1, MGRN1, OR4K15, CFAP44, ADAM22, DCT, POU6F2, STAMBP, OR4K2, AMOTL1, ITIH1, IRAK4, ADAM9, DNAH1, CTBS, SENP8, TUSC3, THAP9, PDXK, KRT23, TRAT1, RTP2, TBC1D20, MGLL, TNK1, TTC5, SLITRK4, TESC, KCNH5, SPATC1L, TBCD, PDRG1, SFTPA1, TUBGCP5, CASP2, SLC6A14, SETD7, RHBDD1, HCFC2, SLC30A4, NMBR, GYG2, GFUS, OR13C3, SLC23A2, CHRNA10, RAPGEF1, TRAF1, ABCC12, RER1, HCRTR2, NUCB2, UCP1, SGTB, TRPS1, NDUFB2, MBTPS2, ZNF132, CCDC15, LIN7C, ZNF45, MRPL30, KLHL17, KCNJ5, ARMC7, RFC2, WIPI1, NLRP12, TXK, PERM1, ROS1, TNRC18, ABHD1, TMEM131, PRXL2C, SLC17A5, CD99, WSB1, TMC4, TMEM116, H2BC26, DIPK2B, DDIT4, SULT1C2, ZNF584, DMWD, SLC25A22, TNFSF18, ABCB10, SH3BGRL3, PKNOX2, SEC61B, PTBP3, CARD14, SLCO2A1, TSPAN18, SMPDL3B, APAF1, MTHFD2, MED28, TNFAIP3, ELK1, CXCL9, SUFU, NTSR1, TP53I13, ZNF157, SOX5, ANO10, ARIH2, PCDHGA8, COPS4, KLHDC8A, CCDC50, EDN3, NT5E, RAB17, HACD1, SLC35B4, LMAN2, RAET1E, LRP1, SOD3, SLC39A3, DNAH17, RAMP1, CR1L, PZP, SYNPO, NDUFA3
Column: ijmsv19p0112.nxml--Variables
Caption: connectivity in the black module were selected for the LASSO and RF analysis (Figure **3**)  The parameter of increase in node purity of top 30 gene based on RF analysisLRP1SYT10ROD1MRPL23TNFRSF8TRAF1WNT7BSPIBOR4K2GPR174SMCHD1RAET1EMED28AMPD1XPO4EDN3DMWDZNF543ARMCX5SOX5HCFC2USP53RTP2KLHL17ITIH1WIPI1SLC35B4SLC6A14TNFAIP3TMPO

Genes (30): MRPL23, TNFAIP3, KLHL17, MED28, TNFRSF8, EDN3, RAET1E, OR4K2, ZNF543, WNT7B, TMPO, PTBP3, RTP2, GPR174, SLC35B4, HCFC2, ITIH1, DMWD, USP53, SPIB, SYT10, LRP1, SOX5, WIPI1, TRAF1, SLC6A14, SMCHD1, AMPD1, XPO4, ARMCX5
Column: ijmsv19p0112.nxml--Unnamed_0

Paper: PMC8692117
